Paper: PMC7852092
Source: Rummagene, which extracts columns of genes from supplementary tables. Genes are given as human symbols even where the study used another organism, and not in the table's order.

Column: 12859_2020_Article_3952.nxml--TF_name; 12859_2020_Article_3952.nxml--TF
Caption: from the top four teams in the final leaderboard of the ENCODE-DREAM Challenge (Table **2**)  The unified scores of DeepGRN and the top four algorithms in the DREAM ChallengeCTCFE2F1EGR1FOXA1FOXA2GABPAHNF4AJUNDMAXNANOGRESTTAF1
Genes (12): CTCF, E2F1, EGR1, FOXA1, FOXA2, GABPA, HNF4A, JUND, MAX, NANOG, REST, TAF1
